Gene lists read by software from the paper's tables and supplementary files (Rummagene). Names were converted to human gene symbols, whatever the organism studied; row order is not kept.

Genes (150): A2M ADH1B ADH1C ADRB2 ALDH1A1 ANXA1 ANXA11 AQP3 ASCL1 ASNS BAG3 BIRC5 BUB1 C3 C6 CAMK2B CAPN2 CAST CBX5 CCNB2 CCND1 CCNE2 CD81 CD9 CDC20 CDC6 CDC7 CDKN3 CELSR3 CENPF CFH CFTR CHEK1 CHGB CKS1B CKS2 CLU CNN2 COCH CST3 CSTA CTSH CX3CL1 CXCL1 CYP4B1 DDC DEK DLK1 DMBT1 DTYMK ENC1 EPAS1 EPHA2 EXO1 EZH2 F13A1 FANCA FANCG FBLN1 FBLN5 FBXO5 FKBP3 FLRT3 FOLR1 FZD3 GMNN GNG4 GPX3 GRP HDAC2 HLA-E HNMT HPRT1 IL4R INSM1 ISL1 ITGB3BP KCNH2 KIF11 LAMB3 LHX2 LYN MAD2L1 MCM2 MCM3 MCM6 MEST MKI67 MSH6 MYBL2 MYO5C NEDD9 NEK2 NELL1 NOL4 NRTN PAFAH1B3 PARP1 PCNA PCSK1 PCSK5 PLK2 PRDX2 PRNP PROS1 PSIP1 PTGDS PTGER4 PTTG1 PXMP2 PZP RACGAP1 RAD54L RBP1 RECQL4 RFC4 RFC5 RNASE4 RRAD RRM2 SCGB1A1 SERPINA1 SHMT2 SLC16A5 SOX11 SOX4 SP110 SPAG5 STAT6 STMN1 TACSTD2 TCF21 TGFBR2 TGFBR3 TGM2 THBD TIMELESS TLR2 TOP2A TPD52 TRIM36 TTK TYMS UCHL1 UNG USP1 VAMP8 VAV1 ZFP36L2 ZWINT
Column: mmr-18-02-1538.nxml--A_Downregulated_DEGs
Caption: GSE11969 dataset, were identified. In addition, 150 common DEGs were obtained (Tables I and **II**)  The 150 common DEGs in the GSE11969 datasetGene symbolTGFBR2CFTRCXCL1TGM2THBDEPAS1AQP3CD9ALDH1A1RRADNEDD9CX3CL1ANXA1CNN2SLC16A5LAMB3PROS1FBLN1SP110TGFBR3RNASE4DMBT1CSTAGPX3CTSHPTGER4VAV1TCF21F13A1TACSTD2CST3STAT6ADH1BZFP36L2PZPC3CLUCYP4B1SCGB1A1FLRT3PCSK5CFHLYNADRB2HLA-ECAPN2BAG3TLR2FBLN5A2MC6FOLR1PLK2HNMTMYO5CCASTPTGDSANXA11CCND1EPHA2SERPINA1PRNPVAMP8ADH1CCD81IL4RB, Upregulated DEGsCCNB2DDCHPRT1CDC20PARP1FANCGPSIP1ENC1DEKFZD3ZWINTUNGCDC7MCM3CHEK1NRTNRBP1MSH6DTYMKMCM2CHGBEXO1CELSR3CDKN3SHMT2TRIM36BUB1CDC6USP1PXMP2RACGAP1FKBP3MAD2L1DLK1HDAC2ASCL1SOX4COCHPRDX2FANCARFC5ITGB3BPLHX2MCM6CKS2CCNE2ASNSCKS1BFBXO5KCNH2TPD52STMN1TYMSRRM2CBX5KIF11SOX11RECQL4PCNAGMNNMYBL2TTKTOP2AEZH2PAFAH1B3RAD54LTIMELESSGNG4SPAG5PTTG1NELL1MESTNOL4UCHL1INSM1MKI67PCSK1BIRC5RFC4NEK2CENPFCAMK2BISL1GRP

Paper: PMC6072191
